Source: Rummagene, which extracts columns of genes from supplementary tables. Genes are given as human symbols even where the study used another organism, and not in the table's order.

Genes (1256): MTTP, ADGRG6, DERA, ST7L, RSRP1, CALU, SMPD3, GLT8D1, ATOX1, FA2H, HSD11B1L, CCN2, KCNK12, PROM2, ZNF7, AMN, CTU2, VAX1, WWC2, EBP, USP20, ASCC3, EMP2, RAB3IL1, CYP2J2, MEIS3, SV2C, ADAMTS12, ATP1A3, ARHGEF38, TAS1R3, MMP24, POU5F1B, CCDC81, LBX1, NHLRC3, KCNK15, NR2E1, ZNF585A, CCNJ, FAM120A, FOXQ1, ARHGAP31, CNGA4, LRRC73, CIMAP1C, LIFR, HSDL2, MYBPC1, ORMDL2, TAF1L, PHF10, MEOX1, TMEM151B, MCF2L, PKHD1L1, PRSS35, IK, ENHO, SEMA7A, DOCK10, TMEM176A, CSNK1D, TPP1, RCAN2, FAM114A2, PAQR4, SDCBP, CCDC59, ZNG1A, CTBP1, NPB, HEATR1, CFC1B, EFNA3, COLEC10, GNAZ, NEU3, ZSCAN5B, BCKDHB, FBLN7, CCL2, GREM1, ZNF843, UBD, NOS3, PHYH, SSR1, BMPR1B, TUBB4A, PYGM, SP9, DPF1, ENOSF1, MAPK8IP3, ADCYAP1R1, RAB38, CALD1, VSIR, TMCC2, PRSS12, RAB11FIP1, NUP93, CAMK2N2, HID1, RUSC2, TMEM106C, CATSPERZ, PACRG, MYLIP, UNCX, MGAT5B, ELAVL3, DISC1, CABP1, ILDR2, ELF3, SPAG8, RNF43, TUBB3, AQP4, MDM4, MRI1, USP35, BGLAP, ATP13A2, GCM2, SKIDA1, LDB3, CTSH, MAL2, WDR49, TM4SF1, ISLR2, EVL, OCSTAMP, NKX1-1, HSPA12A, CDK5R2, COX7C, LPCAT4, NEK9, WBP2, NKX2-1, DISP2, ZNF707, ATN1, SPAG6, RECQL, GNG7, ARRDC5, SUCLG2, ZNF101, DENND2C, THEM6, ASPHD1, ROGDI, SLCO2A1, USP43, APLNR, PDE3B, ABCG2, PDE1A, ELF1, KCTD12, ACTL8, KIF3C, GLB1L, CSNK2A3, MYCN, TTC9B, COX15, SLC12A8, PRRT2, ADAMTS16, NMU, BCAR1, RAP2B, KIF21B, LAT2, AP3B2, SSNA1, FGD5, FANCB, HEY1, CMTM2, MAP7, LMTK3, DNLZ, BBC3, GNG12, HMGB2, CORO1A, GPR149, CDC25C, SLC4A3, ACD, CERS2, AGR2, CNTNAP4, GOLT1A, NCDN, MTMR10, FOXO1, B4GALT2, SLC27A4, ZNF397, ATXN7L3, SLC49A4, TFPI, HEXA, SDR9C7, CEP170B, CARTPT, PLEKHH3, TSLIG3C, KANK3, CEP128, NID1, CPTP, OTX1, RESF1, TULP3, GPSM1, PDLIM5, INTS5, CD22, NECTIN1, MYD88, MAEA, TLR1, PEG10, CIT, PPP1R3B, KIAA0513, ALDH1A3, ADORA1, MGAT3, NPTX2, PPP5C, GSDMB, ASGR1, CTNNA2, UQCC1, CLDN20, STC1, MUC20, FLRT1, DHX34, SEMA6C, LARP1B, C1orf116, PNCK, ZNF251, SLC25A21, NOXO1, SLC6A11, ZBTB46, RHCE, SPICE1, UACA, TMEM138, LAMP5, BUB1B, SLC39A14, XYLT1, MYO5B, KCNS3, ABHD12B, DDX47, TMEM39B, RHOBTB1, SLC4A4, ARHGAP22, WIPF1, AMOTL2, PIAS4, FIMP1, TEP1, PHACTR3, JAM2, KIAA0930, SBK1, NIP7, ETNK2, ZSCAN20, AIP, BTG2, CD68, NPVF, C5, IQGAP1, SCO2, IL33, S100A10, SLC39A3, DLX6, MYO16, THBS1, ANP32B, CCDC116, KIF4A, JPH3, EVI5L, TMSB10, CDRT15, SGSM1, BNIP5, SMIM1, ZMIZ2, GSTK1, NBDY, NFIB, MGRN1, TIMELESS, INHA, LIN7B, TMC3, PROM1, ZNF319, CCDC170, FCGR2A, PIERCE2, CD34, SPINK1, TF, LPO, SAMD9L, MAU2, MROH1, RSPO3, FAM86B1, PPT1, PTCHD4, ANTXR1, FADD, RAMP2, COL2A1, LGALSL, KCNC1, LHX1, DUSP6, CDCA2, POPDC1, DONSON, CTXN1, BOP1, ATXN7, TSPAN1, CCBE1, EYA3, CCER2, CACNB3, MT1F, DLG1, FOXA2, GPR180, ANGPT4, EDEM2, ARVCF, SHD, MARK4, ZNF559-ZNF177, ALDH1A1, PRAME, EPPK1, PM20D1, GCNT1, SHF, ACTL6B, MAP7D1, ATP2B3, PCP4L1, A4GALT, RGS10, FBLN5, INTU, CEP76, RPS6KA2, TRAM2, ESCO2, SOSTDC1, KCNAB2, UBQLN2, YBX3, CA11, ATP6V1E2, SAMD1, STRN, TSPAN17, PPP1R9B, PRR11, C19orf81, TNFRSF19, CLN8, FLYWCH1, ACAA2, ODR4, SLC8A2, CHST14, GABPA, HS6ST2, RNF208, DDX21, TOR1AIP1, CX3CL1, PBXIP1, STT3A, SLC7A8, RGS20, NTRK2, BCOR, ZFYVE27, KIF26A, PDE3A, POFUT1, DAB2IP, CIAO2B, C1QL4, ZNF177, ARHGAP23, HNRNPF, RILPL2, COMT, MSN, INSRR, LINGO1, CACNG7, ELFN1, ADAMTS18, PRR12, ENGASE, DNAJC5, FCHO1, IFT38, KLC4, ZNF565, KIAA1210, NUDT5, OCA2, TCEA2, PARP4, RAB11FIP3, STK4, ZNF385D, DCBLD1, PCSK1N, GKAP1, RGS4, PSD4, LIMA1, MN1, GSTA2, DSP, BSN, ALPK1, GUK1, PIF1, GATA3, STK3, TOR4A, KIFC3, HEG1, CYP1B1, LAMA4, SNAPC1, LY6H, ADPRHL1, NIPAL3, FAM163A, EDA2R, FOXA1, ALOX15, TENT5A, DGKZ, TMEM102, CRY2, SLC26A2, SAXO6, WRAP73, PLEKHB1, TPD52L1, CPVL, PALD1, SGO2, RNASE4, FZD5, FMNL1, ZDHHC14, DRD1, MCRIP2, APBA2, KCNH4, CCN1, BRF1, XCL1, SAMD10, CFC1, CCZ1B, APOLD1, CORIN, SEL1L3, COG2, OTUD7A, FHL3, MAOB, XPC, TFPI2, RYK, FAM171A2, GRIN2A, ZNF182, CTBP2, CEP135, ARX, SKP2, USP2, BIN1, FBXL19, SPDL1, MAPK8IP2, TH, NPY, PRR16, CNKSR1, ARMC3, APOL4, DIRAS1, TXNDC12, EFEMP1, FBXL15, RPL21, PRR14, SHROOM3, MIDN, FKBP9, PCSK1, GRAMD2B, DGKQ, ZIC2, CD99L2, CELF6, DNASE1, WDPCP, SRRM5, ECI2, AJUBA, ATF7, PCDH1, SLC29A4, TESC, PACSIN1, EFCAB11, CYP3A5, CNPPD1, GPA33, RACGAP1, GPC6, FAM91A1, AKAP7, CLCNKB, UBL7, HFE, OGDHL, KRTAP5-2, EBAG9, ABCB7, GGA2, PLEKHA7, GJA1, ST6GALNAC2, ADAMTSL1, ROR1, NCMAP, ADAP1, AHCTF1, ANLN, TTC12, HPS3, C1orf174, G6PD, HPCAL1, POGLUT3, ULK1, ADAMTSL4, GLMP, ALDH6A1, PODXL, ABCG4, PAICS, STK40, GNB1L, IQCN, RAB3A, FXYD1, CTIF, CHRM4, STIL, OSBPL3, GPR37L1, ZSWIM9, SERINC5, TYMS, CLIP2, FMOD, CRYGS, SDC4, PRUNE2, KNL1, SRRD, FRS3, PORCN, LRP3, LSM10, C10orf67, E4F1, KCNQ4, KCNK5, CPM, CIAO2A, SKOR2, CARD10, TMEM107, TEK, LSM6, VPS28, LGSN, CDR2L, MAST1, PRCP, HOXD9, USO1, IFT56, REN, ADIPOR2, CDC40, TMOD1, DDX42, CSNK2A2, SLC2A3, CACNG5, IRX2, ADCK5, RSPO1, ACHE, AHNAK, BAHCC1, ADD3, DZIP1L, WASF2, TBC1D1, SLC6A8, SLC5A12, SIRT2, MAP3K10, CERS4, DCTD, IL20RB, GLI4, SYNJ2, TP53TG5, RIPK1, ARF5, GP1BB, ENTPD2, PRTG, PACRGL, TRIM62, IL13RA1, SERPINA5, ZSWIM4, MAP1LC3B2, POSTN, GLIS3, NACAD, EPB41L3, SYTL4, BCO1, PDIA4, CENPP, GALNT12, LRTM1, TGIF1, CPPED1, ZFTRAF1, DGKD, KLHL31, SYPL1, CXCL13, ABHD18, STAC2, HTRA1, DTNB, GLYATL1, TC2N, MPO, NPC1, STRN4, IRX4, MPP2, DNAJB13, ID2, EVA1A, PARN, C6, CCDC74B, CMBL, ZNF428, GOLIM4, HDAC5, DNAI2, BARHL2, STON1-GTF2A1L, KCNJ5, CAMSAP3, NEK3, SLC35E2B, MMAA, PDE10A, RHBDD1, SBF1, COPS9, PARP14, MRPL41, DAW1, GABRD, FSTL4, ADAM9, TLCD3B, ZFP36L2, KRABD1, ZNF771, ACTN2, LSP1, ANXA2, PPP2R1A, UBE2M, NALF2, H2AC25, CNGB3, SLC66A2, TEAD4, ATAD2, SCD5, SRCIN1, CTU1, GLB1, VPS13B, LPIN3, CAPSL, CLDN1, TRH, LRATD2, TUSC1, COMTD1, PLIN2, CAPN1, NBR1, CFAP126, MAP1S, PDK4, BAK1, CHMP1A, CRABP1, TLE4, GTF3C3, PAFAH1B3, PAX5, LOXL4, ARHGAP29, RGS22, CELF3, DEXI, NBPF10, SLC66A1, FBXO31, MTMR11, S1PR2, ETS2, MSTN, BRINP2, LRP2, TMEM177, ATP6V0C, SLC40A1, FAM20C, STOML3, KIAA1217, ZNF423, RNF187, FOXG1, ESRRB, RAB4B, SYP, BORCS8, SUSD1, MAP7D2, SLC68A1, FAM184A, SOCS3, NEIL3, ZNF205, INTS7, CD55, KCNJ14, PRDX5, CNNM1, MANBA, PRR7, STX1A, TMEM121, INAFM1, PHACTR2, DEF6, EMX1, SLC32A1, DAZAP2, GREB1, MMP15, SLC6A16, LRRC4B, GPER1, GLTPD2, FAM13C, FOSB, GAL3ST3, CTSV, BARD1, TIAM2, KRT19, TNS3, ACKR1, HERC6, NEK7, NADK, WDR53, MYCBP, SPATA31E1, FAM222A, MXD4, CCDC184, PRKG1, HOXC5, HES1, CCDC69, WASF3, CYTL1, H2AC17, PON2, DMTN, EEF1A2, DNMBP, C11orf16, RTKN, BCL6B, LRFN4, L1CAM, HCN4, SLC2A10, HCN2, MFSD8, TUBB2A, MADCAM1, LHPP, NUDT8, RTL8C, PYGL, FREM2, BRSK1, ETV2, COMMD1, ECRG4, STOML1, GPRC5A, DOCK5, CRIP2, IFNAR2, MYLK, F5, TPGS1, FANCI, ATP10D, CREB3L2, PDIA5, DPY19L1, KIAA1755, HRH3, ZNF513, RAI2, IL18R1, NDC80, HOXD8, SOS1, H4C5, GYG1, CAPRIN2, PRR29, SLC60A2, RRM2, ERLIN1, EVA1C, CLYBL, GRIK3, TMEM179, PINK1, SEZ6L2, SAMD14, DDC, CCDC80, NEMP1, PPP1R14B, COL27A1, RPN2, EOLA2, FSTL1, KIF26B, NCAPG, DLGAP3, WWTR1, SLC7A5, ZNF800, PLEKHO1, GLB1L3, ITGA6, SPARCL1, LAMC1, HADH, ZNF226, H2AC15, BRS3, CDC34, CYP46A1, RPRD1B, CD226, USP40, ANKRD35, ZNG1B, CIP2A, VAMP5, GRIK5, CTRL, MYH7B, CYB561A3, PPP1R16B, ATL3, MANF, ASPHD2, PROK2, KLF3, ZC3HAV1, FCHO2, TGFBR3L, ERAP1, KLC3, IKZF4, CFAP65, STON1, PDE8A, B3GALT5, ITGAV, TUBA1A, NOMO2, PLEKHG6, REXO2, GLUD2, SH2D3A, HMGN2, FOXD4, PDGFA, PDE4A, RGCC, APCS, PLK5, PLSCR1, LHFPL2, ZNF385A, GPBAR1, FKBP11, FCGBP, METTL1, ROBO2, RET, ZNF768, NOTCH2, PHETA1, CFTR, ITGB1, ZNF575, PIK3R5, SETD6, LDOC1, DNM1, FIBCD1, RBMS1, CLDN10, CALCOCO2, STX3, ZNF48, PTPRN, PIK3R2, RRAGD, POU4F1, CENPB, ADGRA3, PNMA8B, GNB4, PSPN, LBH, HSPA5, MAGT1, NOS1, MAPK15, SLC35D2, NAB2, DLC1, DMC1, BCL9L, SRC, EGLN2, GRK2, MTBP, RORB, GDAP1L1, RNF213, OTC, NCKAP1L, F3, BANP, PRR19, PRORP, LRRC2, STK38L, ATF1, NCS1, APBB1, SCRT2, LAMA1, SHISA6, FBXL16, RO60, TXLNB, CRYBG3, M1AP, EPS8L2, TOB1, ANKRD18A, MLEC, UBE2J2, MVB12B, CPQ, PKP3, GPC2, GFAP, NOVA2, LIMD1, HOXB8, SEZ6, NUFIP2, CLDN4, ZIC5, C12orf57, SMIM12, TTLL6, NYAP1, C1orf122, CHPT1, CYBC1, MARVELD3, SIPA1L1, BHLHE41, SNRPF, ARHGAP33, AMBN, STC2, DDX10, SELL, SCG5, SHISA2, SLIT3, TMEM123, MEST, MPZL2, LPP, FOXO6, TMBIM6, SUGP1, MS4A8, CARMIL2, RUNX1T1, CEP350, MRPS27, SERPINB9, HYI, SLC18B1, INKA1, TM9SF1, SGK2, CFAP52, PPP1R37, HSP90B1, SOX12, PSAT1, PIP5K1A, CHMP6, SCTR, PHLDB1, TRPC4, EXOC3L2, NFATC3, NOC3L, SLC15A1, KNSTRN, TRIM71, PLCB2, APOD, TM7SF3, TIGD5, PTGR1, FRAS1, GLB1L2, MAST2, FBXL7, TXNRD2, URB2, ZNF530, SP5, ALG8, SPIRE2, EIF6, NDUFB11, HOXC10, PLAAT3, SIGLEC11, HEATR6, AURKA, VSTM2L, TMEM198, PDK2, PPY, PSTPIP1, LHX2, CCR7, KDELR3, ADGRB2, ABHD11, NDUFS1, CPLX2, FAM89B, MAPK8IP1, CRISPLD1, IL5RA, CDH6, BFSP1, NDRG4, HSPA6, RGS6, BCAN, NMRK2, VPS37D, CACFD1, SPACA3, HYDIN, RPRML, CEP70, IRX6, CAMKV, SH2B2, ST3GAL3, NDN, CELSR1, TLE5, DISP3, DUSP8, RAB3IP, ITGB5, TNNI1, C1orf50, DMRTA1, SCAND1, SLC44A3, EMX2, NEDD4, CPT1A, CAMKK1, CASTOR2, CACTIN, SDCBP2, C10orf105, ARHGAP19, CCDC17, YAP1, RAI1, SLC9A3, ATAD5, NCAPD3, KIF12, ERICH3, PDIA3, EFNA2, PHOX2A, PAXX, CLTB, KCNN1, GPRIN1, P4HA1, HOXA10, CHRNE, TOLLIP, IBSP, PDCD2L, ZNF585B, NEBL, DHTKD1, EIF2AK1, CACNA2D3, ERICH6, BTN3A2, CLCC1, CHRDL1, PLPP3, NR4A2, EOLA1, RTTN, AGT, BUB1, INTS4, CTNND1, TBC1D10B, CASKIN2, CCDC146, TUBB2B, SLC51A, SERPINB6, ATF5, BAHD1, GPR153, UFSP1, MIEF2, SNX5, IARS2, ENPP1, CDK6, TRPS1, PIP5K1C, ZNF880, ADAMTS3, LMX1A, LRIG3, MYL7, FEZF2, ZNRF3, SNTB1, RNASE1, SLC16A12, UBE2T, ZNF761
Column: mmc2.xlsx-MED_d_e_genes-Table_S2_MED_Differential_Gene_Expression_Refers_to_the_comprehensive_list_of_genes_found_to_be_differentially_expressed_with_respect_to_MED
Caption: is given in Table 1. Additional clinical metadata for these samples is presented in **Table S1**  Tables S1–S6

Paper: PMC6739708
